Paper: PMC5332127
Source: Rummagene, which extracts columns of genes from supplementary tables. Genes are given as human symbols even where the study used another organism, and not in the table's order.

Column: v1.xml-Table_1-Gene
Genes (7): MYH7, TNNI3, TPM1, MYBPC3, LMNA, TNNT2, MYH6
